Paper: PMC13339610
Source: Rummagene, which extracts columns of genes from supplementary tables. Genes are given as human symbols even where the study used another organism, and not in the table's order.

Column: v1.xml-Table_2-Gene
Genes (5): CPM, PTPRN2, SGCD, SHD, TMX3
